Gene lists read by software from the paper's tables and supplementary files (Rummagene). Names were converted to human gene symbols, whatever the organism studied; row order is not kept.

Genes (6): CD33 CD74 CTLA4 EGFR ERBB2 VEGFA
Column: 13045_2020_Article_1000.nxml--Targets
Caption: epidermal growth factor receptor, induced apoptosis and autophagy, and the knockdown of ATG7 or Beclin**1**  Summary of therapeutic antibodies combined with inhibition of autophagyCD20VEGFEGFRCD33MetHER2CD74EGFRvIIIβ2-microglobulinPD-1CTLA4

Paper: PMC7687716
